Paper: PMC8234207
Source: Rummagene, which extracts columns of genes from supplementary tables. Genes are given as human symbols even where the study used another organism, and not in the table's order.

Column: cells-10-01521.nxml--Gene
Caption: skeletal muscles. Ion channel gene mutations and related clinical muscular phenotypes are summarized in **Table 1**  Ion channels gene mutations and related clinical muscular phenotypesSCN4AParamyotonia congenita (PMC)Hyperkalemic periodic paralysis (hyperPP)Hypokalemic periodic paralysis type 2 (hypoPP2)Congenital myasthenic syndrome type 16 (CMS16)Congenital myopathyCACNA1SMalignant hyperthermia susceptibility type 5 (MHS5)STAC3ORAI1CRAC channelopathiesSTIM1Non-syndromic tubular aggregate myopathy (TAM1)RYR1AD/ARARRYR3TRPV4congenital distal spinal muscular atrophy (CDSMA)CACNA1HKCNJ2KCNJ5KCNJ18ABCC9KCNA1CLCN1Recessive generalized myotonia, Becker’s diseaseCHRNESlow-channel CMS (CMS4A)CHRNA1Fast-channel CMS (CMS1B)CHRNB1Slow-channel CMS2ACHRNDCMS3C associated with AChR deficiencyFast-channel CMS3B
Genes (20): AR KCNJ5 KCNJ2 ORAI1 CLCN1 CACNA1H STIM1 ABCC9 CHRND SCN4A KCNJ18 TRPV4 CHRNB1 CHRNA1 RYR3 RYR1 CACNA1S STAC3 KCNA1 CHRNE
